Paper: PMC6766908
Gene lists read by software from the paper's tables and supplementary files (Rummagene). Names were converted to human gene symbols, whatever the organism studied; row order is not kept.

Column: molecules-24-03220.nxml--No_1
Caption: of Chinese medicine identification, Nanjing University of Chinese Medicine. Detailed information was shown in **Table 3**  Information of Chuan maidong (CMD) and Zhe maidong (ZMD)Guanghui, SichuanS18S19S20S21S22S23S24S25S26S27
Genes (12): RPS15 RPS16 RPS17 RPS18 RPS19 RPS20 RPS21 RPS23 RPS24 RPS25 RPS26 RPS27

Column: molecules-24-03220.nxml--Habitats
Genes (9): RPS18 RPS19 RPS20 RPS21 RPS23 RPS24 RPS25 RPS26 RPS27
